Gene lists read by software from the paper's tables and supplementary files (Rummagene). Names were converted to human gene symbols, whatever the organism studied; row order is not kept.

Genes (79): CD74, CHTOP, PPL, ARHGEF2, BCR, NFASC, NACC2, SCYL3, GNAQ, SPECC1L, CGN, LYN, PRKAR2A, QKI, CEL, TPM4, GKAP1, VCL, VPS18, AGBL4, TPM3, VCAN, DIAPH1, PLEKHA6, PAN3, GSN, TP53, SQSTM1, COP1, MEF2D, TRIM24, BTBD1, GATAD2B, LRRC71, DAB2IP, GRIPAP1, DDR2, TFG, ETV6, MRPL24, CTRC, IRF2BP2, EPS15, NOS1AP, SLMAP, NAV1, TBC1D2, P2RY8, STRN, STRN3, MYO5A, PIP5K1A, RABGAP1L, UBE2R2, KCTD8, GON4L, LMNA, SSBP2, PEAR1, MDM4, AKAP13, BCAN, TPR, TLE4, EML4, RBPMS, ZNF710, PRDX1, TRAF2, MYH9, VIM, TRIM63, AFAP1, FAT1, EPHB2, AMOTL2, PDE4DIP, HNRNPA2B1, MPRIP
Column: main.nxml--Fusion_partner_and_chromosomal_localization
Caption: gene fusion partners have been identified in a diverse range of human tumor types (**Table 2**)  NTRK Gene Fusions Identified in Human TumorsAFAP1AMOTL2ARHGEF2BCANCELCD74CHTOPCGNCOP1CTRCDDR2DIAPH1EPHB2EPS15GATAD2BGON4LGRIPAP1GSNIRF2BP2LMNALRRC71MDM4MEF2DMIR548F1MPRIPMRPL24NFASCP2RY8PDE4DIPPEAR1PIP5K1APLEKHA6PPLPRDX1RABGAP1LSCYL3SQSTM1SSBP2TFGTP53TPM3TPRTRIM63AGBL4BCRDAB2IPETV6GKAP1GNAQKCTD8NACC2NAV1NOS1APPAN3PRKAR2AQKIRBPMSSLMAPSTRNTBC1D2TLE4TRAF2TRIM24VCLVCANAKAP13BTBD1EML4FAT1HNRNPA2B1LYNMYH9MYO5ASPECC1LSTRN3TPM4UBE2R2VIMVPS18ZNF710

Paper: PMC7456740
